Paper: PMC8666052
Source: Rummagene, which extracts columns of genes from supplementary tables. Genes are given as human symbols even where the study used another organism, and not in the table's order.

Column: 12711_2021_685_MOESM3_ESM.xlsx-CSD_ROH-GENE
Caption: genes that were shared among all the genes detected by the three methods (Fig. **3**)  Additional file 3: Table S1. List of the genes identified by the analyses of the signatures of selection: top 1% homozygosity score in CSD and NRD groups, ΔROH, and averaged FST. CSD = Central-southern population group; NRD = Northern population group
Genes (169): ABCG2 ACD ACSS2 ADAMTS20 AGRP ARHGAP28 ATOH1 ATP12A ATP6V0D1 B3GNT9 BRD8 CARMIL2 CBFB CCSER1 CDC23 CDC25C CENPT CPAP CRYL1 CTCF CTNNA1 CXXC5 DBNDD1 DCAF16 DCLK1 DDX28 DNAJC18 DPEP2 DPEP3 DRC4 DUS2 E2F4 ECSCR EDC4 EDEM2 EEF1AKMT1 EGR1 ELMO3 EMC8 ENKD1 ESRP2 ETF1 EXOC3L1 FAM13A FAM13B FAM184B FAM53C FBXL8 FGF9 FHOD1 GFOD2 GFRA3 GINS2 GJA3 GJB2 GJB6 GPRIN3 GRID2 GSE1 GSS GXYLT1 HERC3 HERC5 HERC6 HPGDS HSD11B2 HSF4 HSPA9 IBSP IFT88 IL17D IRAK4 KCNIP4 KCTD19 KDM3B KIF20A LAMA1 LAP3 LATS2 LCAT LCORL LRRC30 LRRC36 LRRTM2 MAB21L1 MATCAP1 MATR3 MED28 MEPE MICU2 MMRN1 MPHOSPH8 MRPL57 MYH7B MYOT MZB1 NAP1L5 NBEA NCAPG NFATC3 NME5 NOL3 NRN1L NUTF2 OSR2 PACRGL PAIP2 PARD6A PARP4 PDZRN4 PIGY PKD2 PKD2L2 PLA2G15 PLEKHG4 PPHLN1 PPM1K PRICKLE1 PRMT7 PROB1 PSD2 PSKH1 PSMB10 PSPC1 PTPRM PUS7L PYURF RANBP10 REEP2 RGS22 RIPOR1 RNF17 SAP18 SH3GL2 SIL1 SKA3 SLC12A4 SLC23A1 SLC7A6 SLC7A6OS SLC9A5 SLIT2 SMARCAD1 SMPD3 SNCA SPATA24 SPP1 STING1 STK3 THAP11 TIGD2 TMEM117 TMEM208 TPPP3 TRADD TRPC4AP TSNAXIP1 TWF1 UBE2D2 VPS13B WNT8A XPO4 YAF2 ZCRB1 ZDHHC1 ZDHHC20 ZFP90 ZMYM2 ZMYM5

Column: 12711_2021_685_MOESM3_ESM.xlsx-NRD_ROH-GENE
Genes (249): ABL1 ACD ACTBL2 ACTL10 AGRP AHCY ANKRD55 AQP3 AQP7 ARPC5L ASIP ASS1 ASXL1 ATP12A ATP6V0D1 B3GNT9 B4GALT1 BAG1 BPIFA1 BPIFA3 BPIFB1 BPIFB2 BPIFB3 BPIFB4 BPIFB6 BRD8 CACNA2D1 CARMIL2 CBFA2T2 CBFB CCDC85A CCDC88A CCM2L CCNO CDC20B CDC23 CDC25C CDH1 CDH3 CDK5RAP1 CENPT CFAP36 CHMP4B CHMP5 CHTF8 CIZ1 CLHC1 COMMD7 CPAP CRB2 CRYL1 CTCF CTNNA1 CXXC5 DCAF12 DCLK1 DDX28 DDX4 DENND1A DHX29 DNAJC18 DNMT3B DPEP2 DPEP3 DUS2 DYNLRB1 DYNLT1 E2F1 E2F4 ECSCR EDC4 EEF1AKMT1 EFEMP1 EGR1 EIF2S2 ELMO3 ENKD1 ESRP2 ETF1 EXOC3L1 EXOSC2 FAM53C FBXL8 FHOD1 FIBCD1 FNBP1 FUBP3 GAPVD1 GFOD2 GFRA3 GJA3 GJB2 GJB6 GOLGA1 GPBP1 GPR107 GPR21 GPX8 GZMA HAS3 HCK HMCN2 HSD11B2 HSF4 HSPA5 HSPA9 IFT88 IL17D IL31RA IL6ST ITCH KCNS2 KCTD19 KDM3B KIF20A KIF3B LAMC3 LATS2 LCAT LHX2 LRRC36 LRRTM2 MAB21L1 MAP1LC3A MAP3K1 MAPKAP1 MAPRE1 MATCAP1 MATR3 MBNL1 MCIDAS MICU2 MIER3 MPHOSPH8 MRPL57 MRRF MTIF2 MTREX MZB1 NBEA NCOA6 NCS1 NECAB3 NEK6 NFATC3 NFX1 NME5 NOL3 NOL4L NOL6 NR5A1 NR6A1 NRN1L NUTF2 OLFML2A OSR2 P2RY1 PAIP2 PARD6A PARP4 PBX3 PDCL PDRG1 PIGU PLA2G15 PLAGL2 PLEKHG4 PLPP1 PNPT1 POFUT1 PPP4R3B PPP6C PRDM12 PRMT7 PROB1 PRRX2 PSKH1 PSMB10 PSMB7 PSPC1 PTGES PTGS1 PXMP4 QRFP RABEPK RABGAP1 RALY RANBP10 RAP2B RBM18 RC3H2 REEP2 RGS22 RIPOR1 RNF17 RPL35 RPS27A SAP18 SCAI SETD9 SIL1 SKA3 SLC12A4 SLC23A1 SLC38A9 SLC7A6 SLC7A6OS SLC9A5 SMPD3 SNTA1 SNTB2 SPATA24 SPINK4 STING1 STK3 STRBP SUN5 SYTL3 TANGO6 THAP11 TM9SF4 TMEM181 TMEM208 TOR1A TOR1B TP53INP2 TPPP3 TRADD TSNAXIP1 TTLL9 TULP4 UBAP2 UBE2D2 UBE2R2 USP20 UTP4 VPS13B WDR38 WNT8A XKR7 XPO4 ZBTB26 ZBTB6 ZDHHC1 ZDHHC20 ZFP90 ZMYM2 ZMYM5 ZNF341

Column: 12711_2021_685_MOESM3_ESM.xlsx-DELTA_ROH-GENE
Genes (153): ABCG2 ABL1 ACAT2 ACO1 ANKS1A ARPC5L ASB6 ATP12A BAK1 BLTP3A BPIFB3 BPIFB4 BPIFB6 BRINP3 C6 CAPSL CCDC117 CCDC85A CFAP36 CHEK2 CNOT8 CPAP CRB2 CRYL1 DCAF16 DEF6 DENND1A DYNLT1 EEF1AKMT1 EFEMP1 EGFLAM EIF2S2 FAM13A FAM184B FANCE FAXDC2 FGF9 FNDC1 GAPVD1 GEMIN5 GJA3 GJB2 GJB6 GOLGA1 GPBP1 GPR21 GXYLT1 HERC3 HERC5 HERC6 HSCB HSPA5 IBSP IFT88 IGF2R IL17D IL7R IP6K3 ITPR3 LAP3 LARP1 LATS2 LCORL LEMD2 LHX2 LIFR MAPKAP1 MAS1 MED28 MEPE MICU2 MLN MPHOSPH8 MRPL18 MRPL22 MRPL57 MRRF NAP1L5 NCAPG NEK6 NR5A1 NR6A1 NTMT1 OLFML2A P2RY1 PACSIN1 PARP4 PBX3 PDCL PDZRN4 PIGY PITPNB PKD2 PLCB1 PLCXD3 PNLDC1 PNPT1 PPARD PPHLN1 PPM1K PPP4R3B PPP6C PRICKLE1 PRRX2 PSMB7 PSPC1 PTGES PTGS1 PYURF RABEPK RABGAP1 RALY RAP2B RBM18 RC3H2 RGS1 RNF17 RPL10A RPL35 SAP18 SCAI SCUBE3 SKA3 SNRPC SPDEF SPEF2 SPP1 STRBP SYTL3 TAF11 TASP1 TCP1 TCP11 TEAD3 TMEM181 TMX4 TOR1A TOR1B TTC28 TULP1 TULP4 WDR38 WTAP XBP1 XPO4 YAF2 ZBTB26 ZBTB6 ZCRB1 ZDHHC20 ZMYM2 ZMYM5 ZNF76

Column: 12711_2021_685_MOESM3_ESM.xlsx-FST-GENE
Genes (158): ABCG2 ACADSB ACTR5 AMBRA1 ANAPC4 ANKRD17 ANKS1B ARHGAP10 ASIC4 ATCAY AXIN1 B4GALT1 BBS9 BMPR1B BPIFB4 CAT CATSPERT CAV3 CBFB CD53 CDC42BPA CDC73 CFAP54 CHD9 CLASP1 CLIC4 CLIP1 CLIP4 CNOT7 COQ4 CP CRYL1 DCLK1 DENND1A DENND1C DGKZ DHX37 DNM1 DPH1 DUOX1 DYNLT2B E2F4 EEF1AKMT1 EEIG1 ELF5 ELMOD3 ENG EXT2 FAM184B FAM193B FAM234A FCHSD2 FMN2 GJB2 GPBP1 GRID2 HERC3 HERC6 HTT HYCC1 IBSP IFT88 IL17D IL5 IRAK3 ITGAM KCTD16 KMT2E KPNA1 LATS2 LCORL LEMD3 LHX2 LRP8 LUC7L MAT2A MBP MED28 MEPE MICU2 MICU3 MLXIP MRPL4 MRPS21 MSRB3 NBEA NEDD1 NFX1 NHEJ1 NIPBL NOL6 NOP14 NPRL3 NR3C2 PARN PARP14 PARP9 PCYT1A PIK3CB PIK3R3 PLEKHO1 PLPP3 POU6F2 PPM1K PRICKLE1 PRR7 RAB6A RAB6B RAD18 RAD50 RALY RELN RETREG2 REV3L RNF181 RPA1 RRN3 SBF2 SEL1L3 SEPSECS SLC22A4 SLC22A5 SLC28A2 SLC34A2 SLC51A SLC60A2 SLC9A5 SLIT2 SMU1 SORD SPEG SRPRB ST6GALNAC3 STARD13 STK3 SVIL TET2 TFRC TJP3 TMEM68 TRIM6 TRIM7 TRIM72 TTC17 UBXN7 USP39 VPS37A VPS45 WARS2 XPO4 YEATS2 ZCCHC4 ZDHHC2 ZDHHC20 ZFR2 ZNF236 ZNF438 ZNF646
